Paper: PMC5453511
Gene lists read by software from the paper's tables and supplementary files (Rummagene). Names were converted to human gene symbols, whatever the organism studied; row order is not kept.

Column: v1.xml-Table_2-Gene_symbol
Genes (6): CASQ2, KCTD19, PKP3, CCM2L, CRACR2A, GTF2E2
